Paper: PMC7874475
Gene lists read by software from the paper's tables and supplementary files (Rummagene). Names were converted to human gene symbols, whatever the organism studied; row order is not kept.

Column: 13048_2021_Article_779.nxml--DEGs
Caption: In the GSE185**2**  differentially expressed genes of hsa- miR-9-5p in ovarian cancer tissues and normal ovarian tissues in GSE18520 dataset (Top 10)down-regulated genesMUM1L1CALB2VGLL3RNF128ANKRD29SYT4PEG3ADH1BEFEMP1ADAMTS3Up-regulated genesMCM10CTCFLINHBBFOXQ1NCAPG2LYZL1C2orf88LZTS3EHFPLAG1
Genes (20): ADAMTS3 ADH1B AKAP19 ANKRD29 CALB2 CTCFL EFEMP1 EHF FOXQ1 INHBB LYZL1 LZTS3 MCM10 NCAPG2 PEG3 PLAG1 PWWP3B RNF128 SYT4 VGLL3
